Paper: PMC10875566
Gene lists read by software from the paper's tables and supplementary files (Rummagene). Names were converted to human gene symbols, whatever the organism studied; row order is not kept.

Column: mmc1.pdf-1-Gene
Genes (26): ACTB, ACTG1, CCND1, EGR1, EGR3, ELF3, FOS, GATA3, H1-2, H1-3, H2AC18, H3C15, HES1, HSPB1, ID1, IER2, IER5, IFITM10, JUNB, KRT18, MCL1, MYC, STC2, TFF1, XBP1, ZFP36
